Paper: PMC11241836
Gene lists read by software from the paper's tables and supplementary files (Rummagene). Names were converted to human gene symbols, whatever the organism studied; row order is not kept.

Column: ijms-25-06961.nxml-Table_2-Oncogenic_Driver
Genes (7): ALK, EGFR, ERBB2, KRAS, MET, RET, ROS1
